Paper: PMC10949002
Source: Rummagene, which extracts columns of genes from supplementary tables. Genes are given as human symbols even where the study used another organism, and not in the table's order.

Column: Beilstein_J_Org_Chem-20-552-s003.pdf-1-Atom
Genes (9): BBS9, C12orf57, C3, C4A, C6, C7, C9, NUCLEOLIN, PLAC8

Column: Beilstein_J_Org_Chem-20-552-s003.pdf-2-C7
Genes (6): C2, C4A, C5, C6, C7, C9

Column: Beilstein_J_Org_Chem-20-552-s003.pdf-2-S1
Genes (11): BBS9, C12orf57, C2, C3, C4A, C5, C6, C9, PLAC8, PSMD1, SUPT20H

Column: Beilstein_J_Org_Chem-20-552-s003.pdf-3-C18
Genes (5): C2, C3, C6, C7, PSMD1

Column: Beilstein_J_Org_Chem-20-552-s003.pdf-3-C19
Genes (5): C3, C4A, C5, C6, TBL1XR1

Column: Beilstein_J_Org_Chem-20-552-s003.pdf-3-N2
Genes (9): C2, C3, C4A, C5, C7, C9, PSMD1, SUPT20H, TBL1XR1
